Paper: PMC11835733
Source: Rummagene, which extracts columns of genes from supplementary tables. Genes are given as human symbols even where the study used another organism, and not in the table's order.

Column: 41591_2024_3299_MOESM3_ESM.xlsx-Index-Sheet_ID
Genes (14): CADM1, CD82, CDK2AP1, CRYBG1, DENND2B, IL24, KLF6, MMP11, RECK, SDCBP, ST13, ST14, ST18, ST7
